Paper: PMC8959705
Source: Rummagene, which extracts columns of genes from supplementary tables. Genes are given as human symbols even where the study used another organism, and not in the table's order.

Column: DataSheet1.xlsx-Table_S7-Table_S7_Detailed_information_on_the_stroke_pathogenic_genes
Caption: Click here for additional data file
Genes (1639): CD38, CXCL2, NES, RASIP1, NKX2-5, GGT1, ATG7, REEP5, EGR1, COL17A1, SCN1A, PLXNA2, GSTO1, FABP1, COX8A, CLIP2, SLC35A1, PITX2, TNNI3, HDAC6, VKORC1, GNAS, ALOX12, KEAP1, DCN, MPO, INTS5, UMOD, ABCC8, TBXAS1, MYO6, HNRNPU, HMGCR, C1S, GRIN2A, LRSAM1, APP, VCAN, GRK2, PDCD1LG2, PEAR1, AGBL1, SOX2, RAB4A, CXCR2, RTEL1, STAT5B, P4HB, ANGPT2, TFPI2, GSN, JAG1, TFPI, ALOX15, SCN2B, FGA, DCDC2, AGT, PACC1, ITM2B, HPGDS, SERPINF1, FADS1, CRIP1, AGXT2, FGFR1, PRRC2A, KCNJ9, CD47, FGF2, KCNK3, GSTT1, CAPN10, PPID, DMD, NAA25, CALM1, LGALS2, HPX, GDF10, PDE4D, GCG, CX3CL1, SAA1, HACD1, CXCL16, GNB3, PVALB, TUBB1, KIF26B, FCN1, TXNRD2, BHMT, PSEN1, SIRT2, CACNA1A, COL18A1, RPS6KB1, NTF4, DMRT1, SLC40A1, SLC17A5, OCLN, CFLAR, DDAH1, CYFIP1, PLD1, IDS, NOS1, HDAC1, SREBF1, GABPA, GSR, PPBP, CAMKK2, NPPB, TP63, VASH1, ITGA5, ROPN1, IRF4, MAP2K1, KCNC1, PSMD4, TIMP3, CNR1, CILP2, MDK, MAP2K4, RBM45, PSRC1, HBB, TLR3, ASIC2, HAVCR1, ADAMTS13, S1PR1, GBE1, ADH4, FAP, TCF21, ITGA2B, SCN8A, MMP7, ACTA2, ADCYAP1, BNIP3, SLC39A8, HLA-DPA1, SRSF3, TNFRSF12A, CDK5R1, CCR6, PCYT1A, IDO1, SF3B6, SGCA, GNAQ, HSPB1, NGFR, DCX, PROCR, ITPK1, PDGFRB, BMP7, MAP2, FOXC1, CACNA1G, BCL2, HBA1, DEFB4A, DSPP, FGG, BSG, GCKR, VPS35, MASP2, TBL1X, PRX, DECR1, COPS5, B2M, KIR2DS2, ITGA4, GPR17, MAPK3, FN1, USP18, TRIB1, ALG1, TRIM47, ADIPOR2, SACM1L, HK2, CACNA1E, GAL, PAK3, PRKAA2, PDE5A, ADRB2, MAPK13, UBR5, NPPA, G6PD, NPAS4, EHMT1, ERMP1, TEAD1, XBP1, PRNP, LRG1, TUG1, TAOK1, CTLA4, KRT18, PCDHGA3, COX5A, APC, GCHFR, DPP4, NOS2, ASB3, ALDH1A2, SOD1, NSUN5, SNCA, BCAN, IL10RB, GIPR, SOX9, TNFRSF9, INPPL1, INPP5K, ACTB, HADHA, HMGB1, ALOX5, KCNJ18, TNFSF12, AR, KCNJ2, JAK2, ALPK3, MOG, PREP, ABCG2, CEACAM1, CD68, UBQLN1, SLC5A4, IL18, WNT3A, FGF13, MAPK8IP1, SLC11A2, RAC1, FGB, RUVBL2, CYP2C9, GAPDH, MKS1, MSRB3, PLA2G2A, KCNJ10, VIP, CDKN1A, SCN5A, KCND2, HSPA1L, DLD, SLC12A3, FABP4, HTR2A, ALOX5AP, WNK3, GLO1, CEBPB, CALR, FADD, CASP7, UBE2K, TNFAIP6, COL3A1, NTN4, ANGPTL4, GRM1, ADIPOQ, SOCS1, DAB1, AHSA1, CACNG3, HSPA4, F13A1, ZC3H12A, LGALS1, ATP2B1, FOS, CSF1R, TLR2, SLC9A1, SPG7, TRA, AGTR1, REN, EEF1A1, HAS2, LDLR, ZEB1, CAV1, PTAFR, ATXN2, OLR1, CACNB2, ZC4H2, LTA, KCNQ1, NFKBIA, HLA-DQB1, SPTBN5, RTN4, BCO2, TGFBR3, NRAS, CD74, GHRH, TGFBI, SERPINF2, LPL, MAP3K7, SESN2, P2RY12, CHAT, TCF7L2, POR, GAL3ST1, RENBP, PCSK9, DKK1, ARL6IP6, REG1A, SOX10, FHL5, NLRP3, SYT1, AGER, NT5E, XKR6, HSPD1, MBP, TNFSF11, SLC30A3, LPA, GZMB, ANGPTL3, ATF6, ATRX, CLU, ETS1, MYH6, EIF2AK3, NAMPT, STAT4, CRISP2, LGALS9, PTGIS, RGS7, MCIDAS, STAT5A, MMP10, HSPB2, SIRT6, CACNA1H, AQP4, SLC6A13, TRAF2, SLCO1B1, HDAC5, A2M, PRL, IL4R, KCNJ16, GJA4, ICAM1, HMOX1, PKM, TLR4, CAD, RAB7B, SCN11A, PINK1, TRPS1, PTPRC, SPSB4, CYP2C19, SRR, KCNJ4, KCNK18, ADH7, APOC3, GAS6, HBEGF, FCN2, SHC1, GLP1R, RTN4R, APAF1, CSF3R, NFE2L2, THY1, NPY1R, ZNF208, HLA-DRB3, SFPQ, GSTA1, IL21, GP6, KLKB1, TGM2, AGRP, TARDBP, GRIN1, MYD88, SHMT1, KIF6, PARK7, NEDD9, CETP, CASP8, MCF2L2, TRIM27, HLA-DPB1, POLG, KLK4, CXCR1, ADH1B, CYP2E1, EGFL7, KCNN3, RBM8A, KIF1B, ACACA, TBPL1, NTF3, GABRA6, PDCD10, IL17A, SMARCA4, TMBIM6, CDKN2B, ADRA2A, CYP3A4, LRCH1, PTGS1, GPR37, FBN1, FBLN1, ORAI1, MASP1, KRT7, KCNJ8, SIGMAR1, LTB4R2, CYP1A1, KCNJ3, TLR7, TOMM7, OMG, GAP43, LEPR, VCAM1, IL7R, CCL11, SEMA5A, SLC1A2, FANCC, CPB2, WNT3, TNF, CDKAL1, NR1I2, EGR4, KCNJ5, SERPINC1, STC1, SMN2, ITGAL, TRH, TAC1, VEGFD, PRPF8, ADAM10, STIP1, MLC1, PROC, FFAR4, TTC7B, IRS1, ALCAM, BAX, MMP12, PPP1R1B, APOB, LRP1, AIMP2, TREM1, SUGP1, DLG2, SRC, NRGN, MANF, EDN3, MARCHF10, PSMB9, PECAM1, PDGFRA, FAIM2, CYP11B2, GDNF, IAPP, DUOX2, DRD1, CTNNB1, CYP19A1, MFN2, F12, GRIK2, PARP1, TTR, MAOA, IL18R1, ODC1, MMUT, SLC2A1, MYH15, SEMA5B, IFNG, KCNC3, ST8SIA4, KCNK17, ARC, CUBN, KLF2, KCNK1, APOD, SQSTM1, ADH5, HLA-G, PPIG, LAMP2, SEMA7A, SRF, TNFRSF25, GALNT2, RHO, NAGS, NRDC, CACNA1C, ASCL1, KL, GTPBP1, PLA2G15, AQP9, ACOT4, CAT, FAS, UBE2L3, BCHE, NBEAL1, VTN, ABCC1, GOT2, CARMIL1, ABCD1, GJA1, DMXL2, TREX1, PROS1, CD36, KCNK9, GFRA1, RCAN1, CLDN5, MAP3K5, CDK6, TACR3, FLNA, ARRB2, SCNN1B, S100A8, SRA1, CSPG4, ACD, MYO5A, ADAMTS4, SERPINA3, PROM1, CHD7, GRM2, TICAM1, PDE3B, SLC33A1, LRP4, CACNA1F, PROZ, PDE3A, SLC6A2, CALCA, NGF, RBP4, F3, PLAG1, FOLH1, ARG1, CACNA1B, PLP1, RNF43, NDRG2, BAZ1B, SOAT1, NOS1AP, CDKN2A, TRAF1, UTRN, IL2, APEX1, P2RY1, CD28, INS, STK11, APOA1, MMRN1, TRPV1, SFTPA1, FES, PLPP3, IL9, KCNQ2, FCGR3B, EDN1, ACE, SPP1, CD59, SERPING1, ILF3, LTC4S, MAG, IL6, REST, APLN, EDNRA, PTEN, JUNB, ABCA1, TEK, KCNQ4, BAD, PLEKHM2, ADH6, MSTN, GHR, HTR1D, MMP14, AKR1B1, KLK1, LCN2, MMAB, MOAP1, CLEC16A, HCAR2, XYLB, IL1R1, CLOCK, TGFB2, AXL, ENTPD1, XPR1, MYLK, PIK3CB, PTPRD, NOD1, IFNGR2, SUMO2, HTRA1, IL4, RCOR1, PSMA6, IKBKB, F11, CP, NDUFC2, RNF146, CD44, ARSA, GSTO2, APRT, CACNA2D3, APOH, STAT3, KCNN1, ADH1C, HTR2B, SLC8A3, MAPK1, IL1RN, DPYSL2, IL33, LIFR, CACNA1S, TIMD4, PDGFB, TGFA, SERPINI1, TUBA1B, ACOX1, GHRL, SERPINB2, NTNG1, CHRM3, GSK3B, NME1, DDAH2, IGF1, FGF1, SELPLG, PTPA, PMF1, PPP1R15A, BCL11A, CYP2B6, CD14, SCN1B, APLNR, OSM, NRP1, CXCL12, SMAD4, ADORA1, CEBPZ, KNG1, MAOB, SLC17A3, PDGFD, NR3C1, PCNT, PIK3CA, IFNB1, ADRB3, AGO2, CALHM1, CHERP, TAS2R50, CSRP3, MMP1, F2R, SMAD2, LIF, PTGS2, SHH, F7, SMAD3, RIPK1, TNNT2, SCN10A, PC, SCN3A, TRPC6, GH1, SREBF2, CTSL, MTRR, FCGR3A, GYS1, SEMA3E, MGLL, VWF, IL10, PRDX1, PON1, PTPRG, EGF, POSTN, CGA, GBA3, CDH13, NAALADL2, CASQ1, F8, ABCG8, PRKAR1A, RAPGEF3, SEMA6A, CYP4A11, ARTN, KCNAB2, PLA2G6, VDR, CFH, NNMT, NPC1, CD69, KCNMB2, CXCL8, BMP4, XRCC1, ATM, SS18L1, HOMER2, ANXA1, DEFB1, KIF16B, ADAM17, GPX1, ITGAV, DVL1, SLC5A2, NR3C2, SERPINA9, PRKAG2, GDF15, GLA, CST3, KCNMA1, NINJ2, NPY, ERBB4, KLK6, COL4A2, LOC102724197, SLC6A11, KCNK2, LGALS3, GRIN3A, TAT, BRCA1, PIK3CG, CA3, CD40LG, KCNS1, KCNA3, KIF1A, INSR, PTGER1, FOXJ1, SERPINE1, PAICS, TNKS, CYP2J2, MECP2, GNLY, PTGES, FTO, IL12B, LOXL1, CCR5, TPPP, ERCC6, KCTD7, MT3, TGFBR2, MC4R, GPX4, BMAL1, NOX4, ADRA1A, TNR, CCL4L1, NOSTRIN, PTX3, ASIC3, PPARGC1A, PRDX5, CD34, LIPC, TIMP4, ACYP2, PMAIP1, FOXP3, ACTBL2, HPSE, ENG, IRF5, MRC1, TYMS, ACP5, NTNG2, SAA2, BRD4, GATA3, ADRB1, LAMA5, TRPM4, ELN, RELA, RAMP2, CASP9, LIG4, JUN, FLG, HTRA2, MFGE8, F5, S100A9, CXCR6, ABCC9, NEDD4L, LBP, NEUROG2, TREM2, CHI3L1, PSMB7, BRCA2, EGR2, GATA1, ABCB1, ROCK2, FABP2, APOM, PDE4DIP, CASP1, OGG1, ADA2, STS, KCNE1, KLK3, DUOX1, HCRT, CYP24A1, AKT1, MSR1, RUNX1, SPHK2, MMP2, TNFSF4, ADRA2B, GPI, CSF3, LNPEP, TSPYL6, MYDGF, CD40, APH1A, LTA4H, HDAC9, MUSK, IRAK1, CUX1, SMO, SCN4B, RAP1A, GATA4, RNF19A, HVCN1, CBS, ITGAM, C1QTNF9, HFE, PANX1, EIF2S1, VSNL1, ENHO, MS4A1, AVP, ELAVL2, MLXIPL, ROS1, GTF2I, CCL7, TLR8, HDAC8, MDM2, HLA-A, TNFRSF1B, PPIF, FHL1, THBS1, POU2F3, FASLG, PPARD, S100A1, DLG4, NOX5, CYBB, CASP2, PRKCD, SNCAIP, RMDN3, DYRK1A, SORT1, CDC25A, NCAM1, GCH1, PADI4, CASP6, SNAP29, CRHR1, THPO, HSPA12A, IL6ST, SMOX, LRP6, MMP3, GRIA2, PTGIR, ITGB2, GRHL1, ZCCHC8, ITGA2, MMP9, IRF2BP2, TGFB1, TRPV4, SEMA3A, INPP5D, NPR3, LTB4R, SERPINH1, KCNE4, MEPE, AZIN2, AIFM1, SORBS1, SYBU, NEFL, KCNMB1, HSD11B2, TRPA1, MICAL2, ANG, CRH, SCN9A, GSTM1, SLC20A2, ROBO3, IL17RC, SELENOP, SOCS3, IDE, SH3PXD2A, DNMT3A, SCN3B, CASP3, PFN1, TRIM29, CDK5, IL12A, LRRC8A, CRP, RAPSN, SCN7A, TNFRSF10A, ANKS1B, IGFBP7, SSB, ASIC1, RGS5, AMBP, VEGFA, OTULIN, GALNT3, CYP2C8, CD86, TNFAIP3, RYR1, NEUROG3, GRIN2C, GSTM2, KCNK10, SDC1, NR4A1, DNMT3B, CCR2, ELK1, FGF19, ACSS2, BCKDHA, PON2, CERT1, KCNN2, FBN2, HGF, NUP42, TNC, MEN1, HSPA12B, CCL2, GRIN2D, HTR4, KCNE3, SLC6A1, XDH, FCGR2A, TET2, ACE2, ZC3HC1, NTN1, CXCR4, DNASE1, SDC4, EZH2, TRPM7, CAPN2, LSR, TXN, RYR3, ZCCHC14, WDR12, TGFB3, CCM2, GP9, DBP, SMN1, IFNAR1, SERPINE2, CYP4F2, EPN1, TBL2, KCNIP4, SIK3, COASY, KCNK5, ATF4, PIK3CD, SON, SDF4, TIMP2, ABCA4, HOMER1, RASA1, CXCL14, SIRT1, SLC23A2, UGT1A1, PSD4, AKR1A1, SHBG, ITGB3, MVK, SYK, IFNAR2, SLC26A11, HPS4, CITED2, SERPINA5, RETN, UCP2, TRAF6, VHL, TSPAN2, MTHFR, F9, BACE1, SETD2, KCNB1, GRIN2B, MBL2, ADH1A, EFNB2, CAMK2A, STK39, MARK2, LOX, HAMP, CARTPT, TPP2, PMF1-BGLAP, GCLC, MADD, C10orf143, ADAMTS7, WAS, CRK, AHR, IL11, PRKCH, BIRC5, EDN2, CCL19, POMC, FCGR1A, AHSG, NR2C2, UBR3, KCNJ1, SCD, OPRM1, C3AR1, PLIN1, EEF1A2, VIM, ID2, CHD8, TSPO, PATJ, KCNH1, HECTD4, ZPR1, SPINK2, NNT, CAP1, NOTCH4, COL1A2, ALDH2, PPARA, NOTCH3, NR1H3, NBN, AZGP1, SELE, IL22, HLA-B, ADD1, FGF21, PLCG1, PIK3R1, TGFBR1, SLC19A1, CDKN2C, CDNF, FOXO3, STAT1, TERT, GGCX, ACOT7, ARHGEF10, THBD, TRPM2, RFC2, KCNN4, FADS2, HSPA1A, TERF2IP, SCT, IGF1R, PHACTR1, ERCC4, HDAC2, GOLGB1, RPSA, PLA2G7, TRAT1, CHIT1, VASP, CACNG2, IMPA2, AIM2, PLA2G1B, ACAD9, ALDH1L1, RXRA, DAPK1, HSPA1B, HTR1A, EPHX2, FMO3, CX3CR1, MT2A, ENO2, NOTCH1, NCS1, IL33R, HSPB3, ULK1, PTPRF, SST, CACNB4, SOD3, KCNV1, TBX1, DOCK7, ABCC3, SMURF2, BCL2A1, HNF1A, CHM, SIRT5, NOD2, CDKN3, EPO, KCNJ6, FOXE3, ZAP70, SCNN1G, RRAD, KCNA5, MAPK8, PAPPA, CAST, CHMP2B, CELSR2, HLA-DRB1, P2RX4, ACAN, PHB1, CD46, PLAT, MUC2, PLG, C5, MIF, OPRK1, GRIN3B, CARD8, CAPN1, STK26, TNXB, APOE, FOXF2, FLVCR1, FARP1, CYP2R1, IL15, MARCHF1, TSPAN15, S100A10, ACVRL1, C4B, PLAU, ABCG1, TRIM21, TIPE2, CELSR1, IRF1, CHRNA4, CACNA2D4, WNK1, DNM1L, FGF23, IRF3, CA8, SCN2A, ERN1, DTNA, KIR3DL1, TNFRSF11B, TNFRSF1A, IL13, FUS, HIF1A, BBS2, AOC3, RAF1, FGFR4, AGTR2, RFC1, MMEL1, IL17B, NFKB1, GPX3, KCNQ3, MPL, COMT, IL6R, BRAP, PCDH7, DENR, XYLT1, TRAF3, CD200, AMACR, F2, ABO, TRIM9, KCNT1, PAPPA2, TXNIP, PALS1, MRAS, IFIT3, KRT20, NOP2, GUCY1A1, IL2RB, CXCL1, SLC8A2, UCHL1, APOA5, CYP11B1, UCN, CACNA1D, RAG1, BRS3, KCNMB4, ALB, CASZ1, PRKD1, WRN, ECE1, AMH, EPHB2, KCNJ11, S100A12, LRRFIP1, CCS, PAWR, HP, CDKN1B, POLK, ITGB1, IL20, ERCC2, TOLLIP, DYNLL1, ADAMTS2, CRHBP, MTAP, PPIA, TRPC1, HBA2, FAF1, F11R, IL10RA, TRIM13, TNFSF14, RNASE3, LEP, MMP8, MAT1A, NOS3, TCN2, SLPI, ANK1, SLC12A2, RABGEF1, IL37, GHSR, PTGER2, SEMA4D, HRH1, NQO1, METTL18, NR1I3, LLGL2, EFNA5, MAPK11, TBX3, CALU, PRDX2, EPHA4, CPOX, CDC5L, ELANE, SCN4A, SOD2, ANK2, ACTG1, ADAMTS1, PER2, HMOX2, VGF, MAP6, GPT, CYBA, CXCR3, JPH3, PYCARD, SMARCA1, EPAS1, KCNA2, ENPEP, SCNN1A, APOL1, IDUA, BGLAP, SLC8A1, KCNA1, SCNN1D, CHRM1, TNFRSF13B, NRG1, PON3, P2RX7, PPARG, F10, ADM, SLC12A5, ESR2, HES1, UGCG, PSMD9, BECN1, MTR, MAML3, PTHLH, HABP2, AGXT, TNFRSF11A, PTGER4, EGLN1, HSPG2, SARS1, WNT2B, WDFY4, TH, GFAP, MIP, RTN1, PDE4A, CRYAB, F2RL3, SELP, PTH, MAPK14, CCL5, GRAP2, CACNA1I, SMS, GATM, NR4A2, IL1A, MUC16, FXN, SLC4A1, QRICH2, ADRA2C, ASIC5, CYP2D6, SLC19A2, TNFSF10, ADORA2A, RAMP1, ACHE, STIM1, ZFHX3, KCNK6, MCEMP1, SGK1, ABCC6, IL23A, KCNG3, BDNF, USF1, RNASE2, ABCD2, SNRNP70, NGB, HLA-C, PF4, PDLIM5, TIMP1, SERPINA6, SLC6A4, CSF2, KCNH2, LIMK1, OPA1, MGAM, SLC2A10, ANPEP, PLAA, FAM20C, AQP1, ENPP1, RIPK3, KCNJ12, JAK3, MYH14, IL1B, CEBPD, CIITA, TP53, EDNRB, IRAK4, MAT2A, SH2B3, IGFBP3, IL5, MET, COX7A2L, CDC42, KLF11, AIF1, PRKCA, GPER1, TCFL5, MAPT, AP2B1, KHSRP, KIR2DS1, SMPD1, EPHB4, IL16, TLR5, KALRN, GIP, TRPM6, GTF2IRD1, CCL4, MFAP5, ESR1, CLDN1, STAR, COL4A1, MARS1, GP1BA, XYLT2, FUNDC2, DLL4, ANKRD1, HDAC4, C3, MPIG6B, PDE11A, S100B, SYNGAP1, MAFB, RNLS, KCNE2, VAMP8, SELL, RARRES2, VEGFB, CHD3, ALDH7A1, MRPL18, CYP3A5, BARD1, GRN, CXCL10, ANGPT1, CD163, RNF213, CCL3, PRKG1, SLC44A2, KCND3, CDCA5, SAMHD1, SELENOS, KDR, CASR, PTPN22, ROCK1, SIRT3, HJV, PCSK1, RHOT1, MYH11, AOC2, MTOR

Column: DataSheet1.xlsx-Table_S9-Unnamed_1
Caption: Click here for additional data file
Genes (63): NFKB1, CSF1, RPS6KA3, DUSP3, FGF2, PKN1, CDK6, IL2, CASP9, CDC25B, IL1A, SYK, RAC1, LCK, KRAS, CHRM1, PRKCB, MAPK3, PARP1, TLR4, CHRM2, MCL1, CXCL8, CACNA1G, AKT1, CTSK, RXRA, TNF, IL1B, BCL2A1, CSNK2A1, GSK3B, CDK2, NOS3, CTSL, PRKCA, JUN, PTGS2, VEGFA, PPM1B, PIK3R1, EGFR, HSP90AA1, MAPT, MMP14, MMP3, RELA, CTSB, MAPK10, PPP2CA, PLA2G4A, PPP2R5A, PLCG1, HSPA1A, EIF4E, MMP9, HSPA8, CACNA1C, BCL2, FGF1, PTPN7, CDC42, FLT3
